Source: Rummagene, which extracts columns of genes from supplementary tables. Genes are given as human symbols even where the study used another organism, and not in the table's order.

Genes (29): ABCA12 CHI3L1 CLDN2 CXCL1 CXCL5 CXCL6 CXCR1 DEFA5 DUOX2 DUOXA2 FCGR3B FPR2 HCAR3 IL17A KCNJ15 LCN2 MMP10 MMP3 MMP7 NOS2 PI3 REG1A REG3A SAA1 SAA2 SACK1A SLC6A14 TNIP3 TREM1
Column: jjx139.nxml--Gene_symbol
Caption: top 30 differentially expressed genes [DEGs] with log2 fold-change > 3.5 are shown in **Table 2**  Top 30 differentially expressed genes [DEGs] in treatment-naïve ulcerative colitis [UC]ABCA12AQ9CHI3L1CLDN2CXCL1CXCL5CXCL6CXCR1DEFA5DUOX2DUOXA2FAM83AFCGR3BFPR2HCAR3IL17AKCNJ15LCN2MMP10MMP3MMP7NOS2PI3REG1AREG3ASAA1SAA2SLC6A14TNIP3TREM1

Genes (54): ABCC6 ACADS AKR7A3 ALDH3B1 AMY2B ANPEP ASS1 BMX BTLA CAPN9 CBR1 CCDC39 CLEC2D CLK1 CMBL DEFA5 DHCR24 DHCR7 ETHE1 FCGBP FUT2 GGT6 HNRNPU IFI27 IL33 IRAG2 LCN2 LGALS4 MPST MUC5B MVD PCSK9 PHGR1 PLA2G2A PLA2G4F PLAAT2 PLAAT4 PNISR PPP1R14D PRSS8 REG3A RETSAT RSAD2 S100A14 SCD SCIN SLC25A34 SLC6A9 STAP2 TMEM53 TSPYL2 TST USP2 ZMAT1
Column: jjx139_suppl_supplementary_table_2.xlsx-Sheet1-Gender-specific_DEGs_in_treatment-naïve_UC
Caption: Click here for additional data file

Genes (1356): ABAT ABCA10 ABCA12 ABCA13 ABCA7 ABCA8 ABCB1 ABCB11 ABCC1 ABCG2 ABTB3 ACADS ACAP1 ACER2 ACKR1 ACOX1 ACOX2 ACOXL ACP3 ACSF2 ACSL4 ADA ADAM19 ADAM22 ADAM8 ADAMDEC1 ADAMTS2 ADAMTS4 ADAMTS9 ADAMTSL1 ADCYAP1R1 ADGB ADGRE1 ADGRE2 ADGRE3 ADGRF1 ADGRG3 ADGRG5 ADH1C ADH6 ADIRF ADM ADM2 ADORA3 ADPRHL1 AFF2 AGAP2 AGMO AGPAT4 AGT AGTRAP AHCYL2 AIM2 AKAP19 AKR1C1 ALDH1A1 ALDH1A2 ALDOC ALOX12B ALPI ALPK2 ALPL AMACR AMPD1 ANGPTL4 ANK1 ANK3 ANKRD22 ANKRD30B ANKRD40CL ANKRD62 ANPEP ANXA1 APBA1 APBB1IP APIP APLNR APOB APOBEC3B APOBEC3G APOBEC4 APOL1 APOL2 APOL3 APPL2 AQP11 AQP7 AQP8 AQP9 ARHGAP25 ARHGAP30 ARHGAP9 ARHGDIB ARID5A ART3 ASB13 ASPA ASPG ASPHD2 ASRGL1 ASS1 ATP13A4 B3GNT8 B4GALNT2 BACE2 BACH2 BAMBI BANK1 BASP1 BATF BATF2 BCAS4 BCHE BCL2A1 BCL3 BCL6 BEST2 BEST4 BGN BHLHA15 BHLHE40 BICD1 BIRC3 BLK BMAL2 BMP3 BMP5 BMP7 BMP8B BRINP3 BTBD3 BTK BTLA BTN2A2 BTNL3 BTNL8 C11orf21 C16orf54 C19orf38 C1orf115 C2 C2CD4A C2CD4B C3 C4BPA C4BPB C5AR1 C5orf58 C8G CA1 CA12 CA2 CA7 CACNA1E CALHM6 CAMK2N1 CAPN12 CAPN13 CARD11 CARD16 CARMIL2 CASP1 CASP10 CASP5 CASS4 CATSPERB CATSPERT CBFA2T3 CBX2 CCDC13 CCDC141 CCDC167 CCDC183 CCDC88B CCL11 CCL18 CCL19 CCL2 CCL20 CCL21 CCL22 CCL24 CCL8 CCN4 CCNJL CCR3 CCR4 CCR5 CCR6 CCR7 CD180 CD19 CD1C CD1E CD2 CD22 CD247 CD274 CD28 CD300E CD36 CD37 CD38 CD3D CD3E CD3G CD40 CD5 CD52 CD53 CD55 CD6 CD69 CD7 CD72 CD74 CD79A CD79B CD80 CD82 CD83 CD8A CD8B CDC14A CDC25B CDC45 CDH3 CDH5 CDHR1 CDK20 CDK5R1 CDKN2B CEACAM21 CEACAM6 CELSR1 CEMIP CEP128 CEP19 CES2 CETP CFB CFD CFI CFP CGAS CGREF1 CHAC1 CHAD CHI3L1 CHI3L2 CHP2 CHRDL2 CHRNA1 CHRNA7 CHST11 CHST2 CHST3 CHST6 CIITA CIMAP1B CIPC CKB CLCN2 CLCN4 CLDN1 CLDN2 CLDN8 CLEC17A CLEC2D CLEC4E CLIC6 CLSTN3 CLU CMBL CMTM7 CNGA1 CNKSR3 CNNM2 CNR2 CNTFR CNTN3 CNTN4 COBL COL18A1 COL1A1 COL21A1 COL23A1 COL4A1 COL5A3 COL6A3 COL7A1 COL9A2 CORO1A CPA6 CPNE5 CPXM1 CPZ CR1 CR2 CREB3L3 CRELD2 CRTAM CSF2RB CSF3R CSMD1 CST7 CSTA CTLA4 CTNNA3 CTPS1 CTSA CTSK CTSV CWH43 CXCL1 CXCL10 CXCL11 CXCL13 CXCL2 CXCL3 CXCL5 CXCL6 CXCL8 CXCL9 CXCR1 CXCR2 CXCR3 CXCR5 CYP27A1 CYP27B1 CYP2B6 CYP2S1 CYP3A4 CYP4F12 CYP4F2 CYP4X1 CYP7B1 CYTH4 CYTIP DACT2 DAO DAPP1 DCC DDIAS DEFA5 DEFA6 DEFB1 DEFB4A DEPDC7 DERL3 DHRS11 DIO3 DLEU7 DMBT1 DMRTA1 DNAH3 DNAH6 DNAH7 DNAH8 DNAI4 DNAJB11 DOC2B DOK3 DPP10 DPP4 DRAM1 DTHD1 DTX1 DUOX2 DUOXA1 DUOXA2 DUSP10 DUSP2 DUSP4 DYRK3 DYSF EBI3 ECSCR EDA EDIL3 EDN1 EDN2 EDN3 EFCAB5 EFNA1 EGR2 EGR3 EHD3 ELL2 ELOVL5 ELOVL6 ENDOD1 ENHO ENKUR ENPEP ENPP1 ENPP6 ENTPD5 EOMES EPB41L1 EPB41L4B EPHA2 EPHX2 EPOP EPS8L1 ERAP2 ERO1A ERP27 ESPN ETV7 EXPH5 F13A1 F2R FABP1 FABP2 FADS1 FADS2 FADS3 FAIM2 FAM151A FAM167A FAM167B FAM216B FAM3B FAM47E FAM78A FAP FASLG FASN FAT2 FBXO16 FBXO44 FBXO6 FCER2 FCGR1A FCGR3A FCGR3B FCGRT FCHO1 FCMR FCN1 FCRL1 FCRL2 FCRL3 FCRL4 FCRL5 FCRL6 FCRLA FDCSP FFAR2 FGD2 FGD3 FGF7 FGF9 FGFR2 FGFR3 FGR FKBP11 FMN2 FMNL1 FMO3 FMO4 FMO5 FOXP3 FOXQ1 FPR1 FPR2 FRAS1 FRMD1 FRMPD3 FSCN1 FSIP1 FSIP2 FXYD1 FXYD3 FYN GABRA2 GABRP GAL3ST1 GAL3ST4 GALNT12 GAPT GBA3 GBP1 GBP2 GBP4 GBP5 GCNT2 GCOM1 GDPD2 GFPT2 GFRA2 GHR GJA4 GJA5 GJC1 GLCCI1 GLP2R GLRA2 GLRX GMPR GNA15 GNG4 GNLY GPR132 GPR171 GPR174 GPR176 GPR65 GPRIN1 GPSM3 GPX2 GPX7 GRAP GRB14 GREM1 GRHL1 GRHL3 GRIA3 GRIK2 GRIN2A GRIN3A GRINA GSTA1 GUCA2A GUCA2B GUCY1B1 GULP1 GXYLT2 GZMB GZMH GZMK GZMM H2BC26 HAPLN3 HAS3 HAVCR1 HBEGF HCAR2 HCAR3 HCLS1 HDAC7 HDC HELZ2 HEPACAM2 HES5 HGF HHEX HHLA2 HIF1A HK2 HK3 HLA-DMA HLA-DOB HLA-DQB1 HLA-DRA HLA-DRB1 HLF HMGA2 HMGCLL1 HMGCS2 HOXA4 HOXA5 HOXA6 HOXD4 HPGD HRH2 HS3ST3A1 HS6ST2 HSD11B1 HSD17B11 HSD17B2 HSH2D HSPA5 HSPA6 HTR7 HTRA3 HVCN1 HYOU1 ICAM1 ICOS IDO1 IFI16 IFI6 IFIT3 IFITM1 IFITM2 IFITM3 IFNG IGDCC4 IGFBP5 IGFLR1 IGSF3 IGSF9 IKZF1 IKZF3 IL12RB1 IL12RB2 IL13RA2 IL15RA IL17A IL17REL IL1A IL1B IL1RN IL21R IL22RA2 IL23A IL27RA IL2RA IL2RB IL33 IL4I1 INHBA INPP5D INPP5J INSYN2A IRAK2 IRAK3 IRF1 IRF4 ISG20 ISX ITGA5 ITGAL ITGAX ITGB2 ITK ITLN1 ITPKA ITPRIPL1 IYD JAK3 JAKMIP1 JSRP1 KCNA2 KCND3 KCNG1 KCNG3 KCNJ10 KCNJ15 KCNJ2 KCNJ3 KCNJ8 KCNK10 KCNK5 KHDRBS2 KIAA1755 KIF21B KIFC3 KLF2 KLHDC7B KLHL14 KLHL17 KLHL5 KLHL6 KLK1 KMO KRT12 KRT7 KYNU L1TD1 LAG3 LAMA1 LAMC2 LAMP3 LANCL3 LARGE2 LAT LAX1 LCK LCN2 LCP1 LCP2 LDHD LEAP2 LEF1 LGI1 LGI2 LGI4 LILRA1 LILRA5 LILRA6 LILRB1 LILRB2 LILRB3 LILRB4 LIMD2 LINGO3 LIPC LIPG LMO2 LOXL2 LPCAT1 LPIN1 LPL LRFN5 LRG1 LRIT2 LRP1B LRP8 LRRC15 LRRC19 LRRC31 LRRC7 LRRIQ4 LRRK2 LRRN2 LSAMP LTB LTBP2 LTF LTK LUZP2 LYL1 LYN LYPD5 LYPD8 LYSMD2 MAB21L3 MAB21L4 MAD2L2 MADCAM1 MAFF MAMDC2 MANF MAOA MAP3K8 MAP4K1 MAPK11 MATN2 MCAM MCOLN2 MDFI ME1 MEFV MEGF10 MEOX1 MEP1A MEP1B MESP1 MFAP2 MFSD2A MICAL2 MICB MIER3 MIXL1 MLKL MME MMP1 MMP10 MMP12 MMP19 MMP25 MMP28 MMP3 MMP7 MMP9 MNDA MOCS1 MPP2 MS4A1 MS4A8 MSC MT1E MT1F MT1G MT1H MT1M MT1X MTCL1 MTHFD1L MTNR1A MUC1 MUC16 MUC4 MUC5AC MUC5B MYBL2 MYBPC1 MYEOV MYH15 MYO1D MYO1F MYO1G MYOM1 MYZAP MZB1 NAAA NAALADL1 NAALADL2 NAGS NAMPT NAP1L2 NBEAL1 NBEAL2 NBPF1 NCF1 NCF2 NCKAP5 NCOA7 NECTIN4 NEURL1B NEXMIF NFAM1 NFATC1 NFKB2 NFKBIZ NHEJ1 NHERF4 NIBAN3 NIPAL4 NKAIN3 NKG7 NKX3-1 NLGN2 NLRC3 NLRC5 NLRP1 NLRP14 NMNAT3 NNMT NOD2 NOS2 NPY1R NPY4R NR1H4 NR1I2 NR4A3 NRXN1 NT5DC2 NUGGC NUP210 NWD1 NXPE2 NXPE3 OAF OAS2 OIT3 OLFM4 OLFML2B ORAI2 OSBPL1A OSM OSMR OTC OTOGL OTOP2 P2RX5 P2RY1 P2RY10 P2RY8 P3H1 P3H2 PABPC1L PADI2 PAG1 PALM2AKAP2 PAPLN PAQR5 PARP15 PARP9 PARVG PAX5 PBLD PCBP3 PCDH17 PCDH19 PCED1B PCK1 PCSK1 PCSK2 PCSK5 PCSK9 PDCD1 PDCD4 PDE10A PDE4B PDE4C PDE6A PDK2 PDK4 PDPN PDXP PDZK1 PDZK1IP1 PEA15 PECAM1 PER3 PEX11A PFKFB3 PGF PGGHG PHLDA1 PHLPP2 PHYH PI3 PIF1 PIGZ PIK3AP1 PIK3CD PIM2 PIM3 PITPNC1 PIWIL2 PKDCC PKIB PKMYT1 PLA1A PLA2G12B PLA2G2A PLA2G2D PLA2R1 PLAU PLAUR PLB1 PLCD1 PLCD3 PLCE1 PLD4 PLEK PLEKHF1 PLEKHG2 PLEKHG6 PLEKHO1 PLEKHS1 PLP1 PML PNLIPRP2 PNOC POU2AF1 POU2F2 PPARG PPARGC1A PPP1R16B PPP1R18 PPP1R36 PPP1R3B PPP2R3A PPP4R4 PRAP1 PRDM1 PRDX6 PRF1 PRKCB PRKG2 PRLR PRR15 PRRX1 PRSS22 PRSS48 PRTG PRXL2A PSAT1 PSMB9 PSME2 PSTPIP1 PTAFR PTGDR PTGDR2 PTGDS PTGES PTGIR PTGS2 PTP4A3 PTPN7 PTPRC PTPRCAP PTPRR PXMP2 PYHIN1 RAB17 RAB39B RAB40B RAB6D RAC2 RAMP3 RASAL3 RASD1 RASGEF1A RASGRP2 RASSF5 RAVER2 RBP2 RBP5 REC8 REG1A REG1B REG3A REG4 RELT RETSAT RGCC RGS11 RGS16 RGS19 RHBDF2 RHBDL3 RHOH RHOU RHPN1 RILPL2 RIMKLA RIMS4 RIPOR2 RIPOR3 RMDN2 RNASE1 RNASE2 RND1 RNF128 RNF152 RNF213 ROBO1 ROBO2 ROS1 RPL10L RPL39L RPS6KA6 RRM2 RSPO2 RTEL1 RUNDC3B RUNX3 RXFP4 RXRG S100A11 S100A8 S100A9 S100P S1PR1 S1PR3 S1PR4 SAA1 SAA2 SACK1A SAMD9L SASH3 SBNO2 SCARA3 SCD SCIMP SCIN SCN9A SCTR SCUBE2 SDF2L1 SEC14L5 SELE SELENBP1 SELL SELP SEMA3E SEMA4A SEMA4D SEMA5A SEMA7A SEPTIN1 SEPTIN6 SERPINA3 SERPINA6 SERPINB5 SERPINB9 SERPINE1 SERPINF2 SFRP2 SFTPA2 SGIP1 SGK2 SGSM1 SH2B2 SH2D1A SH2D2A SH2D3C SHCBP1 SHH SHISA2 SIGLEC14 SIPA1 SIRPB1 SIRPB2 SIRPG SIT1 SLA SLAMF1 SLAMF6 SLAMF7 SLC10A5 SLC11A1 SLC13A2 SLC16A1 SLC16A9 SLC17A4 SLC17A8 SLC17A9 SLC19A3 SLC1A1 SLC1A2 SLC1A3 SLC22A4 SLC22A5 SLC23A1 SLC25A22 SLC25A23 SLC25A34 SLC25A37 SLC26A2 SLC26A3 SLC26A4 SLC28A3 SLC29A4 SLC2A3 SLC2A6 SLC30A10 SLC35G1 SLC36A1 SLC37A2 SLC38A4 SLC38A5 SLC39A2 SLC39A5 SLC3A1 SLC41A1 SLC4A10 SLC4A4 SLC51A SLC51B SLC5A1 SLC5A11 SLC6A14 SLC6A19 SLC6A20 SLC6A6 SLC7A1 SLC7A11 SLC7A5 SLC9A2 SLC9A7 SLC9C1 SLCO1C1 SLCO4A1 SLCO5A1 SLFN5 SLPI SMIM2 SMOX SMPDL3A SNPH SNX10 SNX20 SNX22 SNX30 SOCS1 SOCS3 SOD2 SORCS2 SOWAHA SOX18 SP140 SPAG4 SPHK1 SPINK1 SPINK4 SPNS2 SPOCK2 SPON2 SPTBN2 SPTBN5 SRD5A3 SRGN SRI SRM SSTR2 SSUH2 ST3GAL1 STAP1 STAT1 STBD1 STC1 STING1 STMN3 STOM STRIP2 STS STUM STX11 SUGCT SULT1A1 SULT1A2 SUSD3 SYCP3 SYNC SYT10 SYT17 SYTL1 SYTL2 SYVN1 TAFA2 TAGAP TAP1 TAP2 TBC1D10C TBX21 TCIRG1 TCL1A TCN1 TDO2 TDP2 TDRD1 TEAD4 TEF TENM4 TESC TEX11 TFAP2E TFPI2 TG TGIF2 TGM2 THBD THEMIS2 THRB THY1 TIGD6 TIGIT TIMP1 TIMP4 TINAG TINCR TLCD4 TLR10 TLR2 TLR8 TLR9 TM4SF1 TM4SF20 TM4SF5 TM6SF2 TMC6 TMC8 TMEM100 TMEM132A TMEM156 TMEM158 TMEM163 TMEM171 TMEM225 TMEM236 TMEM253 TMEM37 TMEM38B TMEM63C TMEM72 TMEM92 TMEM98 TMIGD1 TMIGD3 TMPRSS13 TMT1B TNC TNF TNFAIP2 TNFAIP6 TNFRSF10C TNFRSF12A TNFRSF13C TNFRSF19 TNFRSF4 TNFRSF8 TNFRSF9 TNFSF11 TNFSF14 TNFSF8 TNIP3 TNNC2 TP63 TP73 TPK1 TPTE2 TRAF1 TRAF3IP3 TREM1 TREM2 TREML2 TRHDE TRIB2 TRIM22 TRIM29 TRIM36 TRIM40 TRIM9 TRIP13 TRPC4 TRPC7 TRPM6 TSPAN7 TTC9 TTYH3 TUBAL3 TUBB3 TXNIP TYMP UBASH3A UBD UBE2L6 UCP2 UGT1A1 UGT1A10 UGT1A3 UGT1A4 UGT1A5 UGT1A6 UGT1A7 UGT1A8 UGT1A9 UGT2A3 UGT2B15 UGT2B7 UNC13A UNC13D UNC5CL USP18 USP6 VAV1 VIPR1 VLDLR VNN1 VNN2 VPREB3 VSIG1 VSIG10 VSNL1 VSTM2A VWA1 VWF WARS1 WAS WDFY4 WDR62 WSCD1 XAF1 XBP1 XDH XKR9 XPNPEP2 ZAP70 ZBED2 ZBP1 ZC3H12A ZG16 ZG16B ZMYND15 ZNF469 ZNF704 ZNF727 ZNF831
Column: jjx139_suppl_supplementary_table_1.xlsx-ruth_uc_n-Supplementary_Table_1_List_of_1480_significantly_expressed_DEGs_in_treatment-naïve_UC
Caption: Click here for additional data file

Paper: PMC6290885
